Source: Rummagene, which extracts columns of genes from supplementary tables. Genes are given as human symbols even where the study used another organism, and not in the table's order.

Genes (5): BRAF, EGFR, IDH2, SMAD4, TP53
Column: 13014_2020_Article_1583.nxml--Gene
Caption: The median time from sample collection to processing was **2**  amount of DNA assessed, coding and amino acid changes, sequencing depths and VAFs for each sampleIDH2TP53Variant NDEGFRSMAD4BRAF

Paper: PMC7260736
